Source: Rummagene, which extracts columns of genes from supplementary tables. Genes are given as human symbols even where the study used another organism, and not in the table's order.

Genes (94): SUN1, DDX19A, PDS5B, HNRNPD, EIF4G2, PSPC1, FAM120C, HSPB8, LPP, CSTF1, DPYSL3, LBR, HNRNPK, EIF5A, IPO7, VASP, EIF1, LUC7L, YLPM1, PDAP1, LSM14B, DAZAP2, PPP2R1B, EIF3K, EIF3G, PDCD4, BANF1, CWC22, PPP1R10, SRSF3, MCM5, GLE1, TPM1, G3BP2, EIF3B, HNRNPDL, H1-0, KHDRBS3, ANXA1, DDX21, TPM2, MKRN2, SPECC1L, KIF23, PDLIM4, EIF4A1, EIF2A, TCEA1, PDLIM1, EIF3D, EIF3J, CNOT12, CDC73, HSBP1, CCDC85C, EIF3C, CELF1, LARP1B, ACTBL2, HNRNPF, ABCF1, HNRNPA3, LSM3, THRAP3, TMOD3, TUBB3, SNTB2, NUP42, BICC1, UBAP2L, CHCHD3, TXN, EIF4H, PTBP3, PDLIM5, SMAP2, PABPC4, EIF4E, ADAR, TXNDC17, BCCIP, EIF3A, STRAP, NOP58, HNRNPUL1, EIF3H, TRIP6, MAPK8, RNH1, BAG3, YTHDF3, FNDC3B, HMGB3, ASCC1
Column: 41598_2019_40046_MOESM1_ESM.docx-0-Supplementary_Table_1_Stress_granule-associated_proteins_detected_by_proteomics_analysis
Caption: cells, both immortalized cells2 and primary cells, secrete a factor that strongly stimulates differentiated THP-**1**  Data set 1

Genes (10): TLR1, TLR4, TLR3, EIF2AK2, TRAF6, GAPDH, CCL2, TRADD, AHNAK, MYD88
Column: 41598_2019_40046_MOESM1_ESM.docx-1-Unnamed_1
Caption: cells, both immortalized cells2 and primary cells, secrete a factor that strongly stimulates differentiated THP-**1**  Data set 1

Genes (26): ERAP2, SLC2A1, OAS2, RAB11FIP1, LZTS1, MIEF1, MX1, BATF2, CXCL1, KRTAP1-5, TFPI2, IFIT3, CCL2, CNN1, IFIT2, IFI6, NPR3, NPM2, CCN2, IFIT1, MX2, EPSTI1, OAS3, BAMBI, IL6, SRGN
Column: 41598_2019_Article_40046.nxml--priDPC_GF
Caption: particular, eukaryotic translation initiation factor 4 (EIF4), caprin 1, and Ras GTPase-activating protein-binding protein (G**3**)  Stress granule-associated proteins which possibly bind to PKRG3BP1G3BP2EIF4G1EIF4EBP1EIF4EBP2CAPRIN1EIF2S2EIF2AEIF2S1

Genes (14): ERAP2, MIEF1, IFIT3, IFIT1, IFIT2, IFI6, IL6, CXCL1, MX2, EPSTI1, BATF2, OAS2, MX1, OAS3
Column: 41598_2019_Article_40046.nxml--common

Genes (35): CXCL6, SAA2, CSF2, OAS1, C3, EYA4, PNMA2, NGEF, IFI27, C1QL4, CD70, TMEM203, FDCSP, CXCL2, CSF3, CXCL3, HLA-DOA, MX1, RPL28, APOC1, TNNT1, APOBEC3B, HOXB6, PDLIM3, CLMN, RSAD2, GPAT2, OASL, PRUNE2, CXCL1, CXCL8, NFIB, IL1B, INPP5D, PITX1
Column: 41598_2019_Article_40046.nxml--DP-1_GF

Genes (9): EIF4EBP1, CAPRIN1, EIF2S2, EIF2A, EIF4EBP2, G3BP1, G3BP2, EIF4G1, EIF2S1
Column: 41598_2019_Article_40046.nxml--Proteins

Paper: PMC6405945
